Source: Rummagene, which extracts columns of genes from supplementary tables. Genes are given as human symbols even where the study used another organism, and not in the table's order.

Genes (27): ESR1 MMP1 CYP19A1 SCN5A TYMS NOS3 ADH1C CASP2 RXRG LRRK2 AR NR1H3 CA1 KCNN2 DAO CA4 NOS2 EDNRA ADRA1D RXRA NR1H2 GSR PDPK1 PARP1 CA2 DRD2 ODC1
Column: IPHB_A_2001542_SM5219.docx-2-Targets
Caption: Supplemental Material  Click here for additional data file

Genes (27): CHRM3 PTPN1 KDM6B PPP5C SCN9A KDM3A MAOA CDC25B BBOX1 PPP1CA CDC7 CYP2A6 EGLN2 TYMP PTPRC CASP2 ATP12A NISCH HRH1 PPM1B CHRM1 PPARG IDO1 P2RX7 ADSS2 TAS2R31 ALPG
Column: IPHB_A_2001542_SM5219.docx-2-Unnamed_1
Caption: Supplemental Material  Click here for additional data file

Genes (27): CCNB3 BMP1 VEGFA XIAP PSEN2 OPRK1 LGALS4 BDKRB2 CHRM2 EGLN3 ABAT HSP90AA1 KDM5C FGF1 LGALS3 OPRD1 FGF2 TYMP CDK1 LGALS8 PLAA INMT HTR3A HPSE CXCR3 CACNA1C HDAC3
Column: IPHB_A_2001542_SM5219.docx-2-Unnamed_2
Caption: Supplemental Material  Click here for additional data file

Genes (27): PSMB9 KDM5C HTR1D MC4R DDO BIRC2 PLA2G2A APLNR ACE REN F2 CTSL NR1H4 SLC5A7 HCAR2 MAP2K1 HTR2A PLA2G5 CNR2 SLC1A2 GABRA1 PPARA TBXAS1 ACHE LTA4H ITGA2B TRPA1
Column: IPHB_A_2001542_SM5219.docx-2-Unnamed_3
Caption: Supplemental Material  Click here for additional data file

Genes (27): TLR4 PTGS2 FYN SRD5A1 SQLE CA3 AMY1A CA6 FASN SERPINE1 LCK SLC6A7 SIRT3 SLC22A6 NMUR2 SCN5A HCRTR2 TRPA1 ADRA2A TYR SIRT2 RPS6KA3 KCNH2 P4HA1 BACE1 ADRA2C F10
Column: IPHB_A_2001542_SM5219.docx-2-Unnamed_4
Caption: Supplemental Material  Click here for additional data file

Genes (27): PRKCA PRKCD CA12 CA5B SRD5A1 MMP9 MAPKAPK2 IL2 ERN1 CA14 KCNN3 TTR CYP17A1 ADH1A PRKCE CA9 CA7 KDR CA5A ADORA1 VCP FUT7 CRHR1 MMP12 MET TRPV1 SCN9A
Column: IPHB_A_2001542_SM5219.docx-2-Unnamed_5
Caption: Supplemental Material  Click here for additional data file

Genes (27): PGR SLC6A2 PIM2 PRKCQ SRD5A2 PRKCG HMOX1 CYP2C19 OPRL1 DRD3 DHCR7 PAM MAPKAPK5 PIM1 SLC6A4 CYP3A4 SOAT1 ADORA3 TGM2 AURKB EPHX1 ADH1A BMP1 PRKCH ADH1B MKNK1 SRC
Column: IPHB_A_2001542_SM5219.docx-2-Unnamed_6
Caption: Supplemental Material  Click here for additional data file

Genes (26): CYP2C9 AKR1B10 ELANE MAOB FABP5 FABP4 ACP1 KIF11 CYP2D6 PGR PSMB9 HTR2C CCR5 CCR1 CCR8 RPS6KA2 TOP2A PTPN2 ROCK1 POLB ADH7 ESR2 AKR1B1 MPEG1 ADH1B CA13
Column: IPHB_A_2001542_SM5219.docx-2-Unnamed_7
Caption: Supplemental Material  Click here for additional data file

Genes (26): CDC7 ALOX5 APP SLC6A3 DRD4 CACNA1C EGFR DPP4 HCRTR2 NOS1 PDE4D MAP2K1 HTR1B ADH7 PTPRF XDH HTR1A CTSV MAPKAPK5 HRH3 HMGCR MAPKAPK2 HSD11B1 NQO1 DPP7 NFE2L2
Column: IPHB_A_2001542_SM5219.docx-2-Unnamed_8
Caption: Supplemental Material  Click here for additional data file

Genes (307): PRKAB1 ADRB1 FGA SAA1 LMCD1 ESR1 MB CDKN2A NOTCH3 MMP2 GSR ALDH2 ANGPT1 IL6 CCR2 MYH6 INS GP1BA ELN SHBG PTPN11 LCLAT1 ADM CYCS PCSK9 KDR PTX3 APOC3 LCAT MEFV CCL5 GATA4 XIRP1 SCN5A MYDGF APOA5 FGF4 SERPINE1 ACTA2 JAK2 AGTR2 APOH CAT PIK3CG APOB CCL11 LGALS2 IL33 CCR5 NKX2-5 F8 HLA-A APOA4 TGFB1 ALB CKM PTGS1 COL3A1 BCHE APLN KITLG TNF HIF1A MYL1 FN1 ABCG5 PHACTR1 APP SERPINC1 ALOX5AP DSP TLR4 BRINP3 BDKRB2 GJA1 ENPP1 CD14 PLA2G2A CDH5 RXRA RETN HTR2A TNFRSF11B HMGCR CXCL12 SELE EPOR ADAMTS13 POSTN ABCA1 SOD3 CCL2 GPT IL18 PPARD ANXA5 MAPK10 TIMP1 CCN2 NPPA SIRT1 PON1 FBN1 CXCR4 THBS2 CLU CSF3 PF4 ICAM1 MYL3 RYR2 TNFRSF1A CD40 CST3 LPA ITGA2B MTHFR IL1A IAPP HFE LEP FGF2 PLA2G7 CETP CYP11B2 APOA1 MYH7 F11 PDE4D IL6R IL4 TFPI HSPA8 FAS TCF7L2 MEF2A SAMHD1 CRP SCARB1 UTS2 HP OLR1 FABP3 MPL ABCC9 DPP4 SERPINF2 ITGB1 LRP6 LTA ABCC6 NPPB ITGA2 IFNG LCN2 NOS1 GNB3 PPBP F3 PTGS2 CEP19 CYP2C9 SORT1 SELL AGTR1 HMGB1 STAT3 CASP3 LDLR PRKD1 NOS3 MPO CKB AGER ABRAXAS2 CTF1 MMP3 CFH TNFSF4 TLR2 LIPC F2 MMP9 VWF CASP1 F9 LMNA ACE C4A THBD P2RY12 PLG CD36 PECAM1 SELP F13A1 IL1B ATP5F1A XIAP CA3 CYBA VEGFA CD34 NPPC FDFT1 FLT1 CCT7 SRC PGF CCL3 EDN1 GP6 F5 THBS1 AGT NPY CTNNB1 PPARA TNNI3 CDKN2B F7 COG2 S100B ITGAM PON2 FGB CXCL8 IL17A GRK2 F10 ADD1 HGF TEK THBS4 EMC10 ACE2 CYP2C19 VCAM1 ADRB2 IGF1 CALR CD40LG GJA4 MYL4 CD59 LRP8 CPS1 CPB2 TNNT2 F2R PALLD WRN IL1RN PTGIS ADIPOQ AHSG AKT1 TP53 LGALS3 PLAT IL10 IGFBP1 NR3C2 PPARG PROCR ITGB3 ALOX5 CHKA PSMA6 SPP1 MASP2 AVP NOTCH1 KNG1 MGP APOA2 SULT1A3 MMP1 GHRL PIK3C2A GLA CIITA PCSK2 PAPPA REN OBSL1 ENG KCNJ5 APOE MAPK14 GCLM KIF6 MYBPC3 HBG2 HMOX1 GUCY1A1 GCLC HSPA4 EPO COL4A1 S100A1 LPL SERPINA3 HLA-B TNNT1 GDF15 PDE5A
Column: IPHB_A_2001542_SM5219.docx-3-targets
Caption: Supplemental Material  Click here for additional data file

Genes (291): DYRK1B ACTN2 STAT4 NT5E ADAMTSL1 MLX LAMP2 IL3 GTF2IRD1 IGF2 CALCA SMARCA4 CHGA COL1A2 FABP2 KCNE1 PROM1 PRDM16 DGKE CASP9 MYH9 IKZF1 HGD ERAP1 AR MMRN1 SP1 GGCX CYP27A1 GH1 IL13 LY6E CNR1 KCNE2 S100A12 BRCA1 HTR3A LDLRAP1 RFC2 RHOA SOAT1 CD4 SCNN1B COX5A MYL2 CCND1 TIMP3 MAPK8 DKC1 TUG1 MMP13 SOD1 ACHE RBPJ CD2 NAMPT ADORA1 MEF2C C1S ADA2 NGF TPO VKORC1 SLC2A10 ACADVL SCNN1A CR1 TET2 DNAH8 JAG1 TREX1 EDNRA SREBF2 BRAF XDH SERPINA1 TIMP2 KRAS RECQL5 DPP6 RPA1 PDGFRB CSRP3 DES CD46 CBS HEY2 PIGA SOCS3 TOP1 THOC2 CD55 IL23R NRP1 TBL2 AGPAT2 HBB CYP1A2 COL4A2 SLC9A1 IL12B PTPN22 SH2B3 SOD2 TNFRSF1B TGFBI CHUK SELPLG UBAC2 SLC6A4 TAGLN CACNA1C CAST STK11 LBP ATP1A2 PLTP TPM1 LIPG SMAD3 KIF2C ELANE APC IL6ST CX3CR1 CTLA4 GTF2I CCN1 DCN ABCG1 SCNN1G SGCD TERT BMP6 FABP4 AIF1 BAAT FABP12 BSCL2 PLAUR PPP1R13L C3 HSPD1 BAZ1B GBA1 SERPINB2 PPIG RNF213 ITGB2 THPO SIN3B MTR COMT CCR1 CAV1 PDGFRA ADRA2B CLIP2 DNASE1 FGF23 HLA-DQB1 PTEN AHDC1 SLC20A2 CYP27B1 KCNQ1 BCL2L1 COL1A1 ADORA3 CD8A HELLS NF1 TH MMP7 CD2AP NF2 DSG2 VHL PRL ANGPTL3 IL5 LZTR1 CAMK2D MYPN NPR1 RAF1 IFNA1 MICA TSC2 CYP3A4 CFTR CD86 SLC17A5 CAMTA2 ACTC1 TTN TNNC1 FOS SERPING1 CFHR5 MT-CYB CFHR1 POMC PLN H2AC18 PRKAG2 LIMK1 IL1R1 VCP ADRB3 PYGB EGF CD79A PRF1 CAVIN1 LEPR PON3 JUP CABLES1 VTN TMEM43 HLA-DRB1 TSC1 VCL ZMPSTE24 CLCN2 MBL2 BCL2 SAA4 CHKB MRAP PLAU NLRP3 SST PKP2 AKAP1 LDB3 LAMA4 CD163 ENO2 CP CYP2D6 ERCC4 BGLAP LIPE CASK MLXIPL ITGAL GAPDH NPR2 PRKDC CFHR3 MRTFA GGT1 ARG1 ADA PSTPIP1 EDN2 HRH1 CFHR4 KLRC4 SCN1B PRKAA2 LRP1 CELA2A FCGR2A PARP1 ATM KCNH2 DICER1 BCKDHB PRTN3 FTH1 CSF2 NOD2 CDKN1C PTPRC FLNC IGFBP3 NOS2 TGFB3 HSPG2 MME LTA4H RBM20 IL12A ABCG8 IL2 MVK TXNIP EMD
Column: IPHB_A_2001542_SM5219.docx-3-Unnamed_1
Caption: Supplemental Material  Click here for additional data file

Genes (296): TBX5 NUP107 F12 TERF1 PHOSPHO1 BLM SPTA1 SIRT2 EZH2 TRIM21 PRKCA GZMB FCGR3A NBN RECQL NR2C2 ALPL MRE11 PSAP C5 CD28 DNAJC21 FUT4 TLR9 SLC15A2 KCNJ2 PRODH U2AF1 NCF1 CFLAR PHEX GAA CD80 MMP12 MMP8 RAD51 NFE2L2 SLC6A2 TINF2 CX3CL1 SYNE2 SBDS CCL26 GJA5 STAT5B SIRT5 SMAD4 IRF5 IKBKB ECHS1 BAG3 MIA3 GUCY1A2 SLC8A1 OBSCN MYZAP MKI67 WT1 USF1 LAMP1 GUSB PSEN1 AASS ROCK1 CCR6 RAD52 PIK3CA EXTL1 VIP CPT2 HLA-DQA1 NPHS1 SNRNP70 DMD CD58 CFHR2 STC1 BRAP FAM20C NOX4 ABO C18orf54 PSMB8 CLCN1 FASLG BMP2K SYNE1 TTPA BCR PURG IL37 ARSA ADIRF FEN1 ICOSLG DPM1 TYR SDHA NAT9 FKTN ARSJ RYR1 GAST RECQL4 SUN1 HLA-C ENPP3 ABL1 DLL1 IL1RAPL2 ANKH SLC25A4 CHIT1 SHOC2 HDAC4 BSG FCGR3B TXN A2M CRYAB YWHAB TGFBR1 GHRH LDHA CXCR1 C3AR1 RAD54L AHSP XRCC5 OPRD1 ADH1C PLIN1 TRPV4 KRT3 TWIST2 IRS1 IFIH1 PEDS1 POLB CD274 PCLAF ANK3 EFEMP1 NHERF2 TRH ACTA1 CYP21A2 MYC LRPAP1 RXFP2 TLR7 INSL6 WRNIP1 ELP1 TCAP LTBP4 CRH GALNT3 SLC15A1 IDH2 ZNF597 MAP2K1 TNFRSF10A STAT5A TLR5 LMNB2 FMR1 SAA2 ABCB1 SGCB NR1H3 MYOM1 ACSM1 DGKQ LBR BDNF MTOR MYH11 NHP2 ADH1B TSPO CASP8 C5AR2 CACNA1S MAP2K2 NPTXR CFB DHX9 SRP54 COQ2 RXRG CYP7A1 EXO1 PGR DYNC2H1 CRABP2 NR1H2 RO60 MASP1 KCNJ8 TSLP DMP1 SOS1 XRCC6 HBA1 KRT5 IFNA2 MT-CO2 IL16 SIRT3 FOXP3 GAN KCNJ11 SDHB ATP6V0A1 MYD88 TGFBR2 TTR NR1I2 FBLN5 CFI PLA2G6 CXCR2 ANXA2 C4BPA BMP7 ATP2A2 CD177 CD63 ENO1 AMBP ADAR KLF4 SYP IL2RA HADHA MEN1 C5AR1 PDCD1 EPAS1 CGB3 HLA-DPB1 FGG TGFB2 NES DDX41 PRKCH ACVRL1 LY6D CD68 C4B CA5B IVD CFP SIRT6 CELSR2 PROC COX14 HUWE1 OXTR PCCB KL HDAC9 SDHD SLC34A3 MT-CO3 LAMA1 RNASE3 TLR3 NRAS DSTYK CALM1 PLCG1 PRB1 SENP1 KIT CYP2C8 ADAMTS7 MT-CO1 HRH2 NFE2 NOTCH2 EGLN1 MAPT HRAS ABCB7 PRIMA1 MLH1 MSR1 IL17F FHL2 EPHX1 TERF2 NOP10 MTAP EGLN3
Column: IPHB_A_2001542_SM5219.docx-3-Unnamed_2
Caption: Supplemental Material  Click here for additional data file

Genes (300): RPS9 MMACHC MIF CLDN1 IL12RB1 CENPB RASSF1 ATP12A A2ML1 IL5RA PRG2 SORBS2 KCNJ18 SGCA MYLK SRY ADCY1 RNASEH2C ABCA4 FAH LIMK2 STAT1 CHGB AP2M1 RALA YWHAQ MYBPH ADM2 PTS ACTN4 NAGA H2AX HOXA1 ADH5 SOCS2 SAG RFC1 TCN2 MET RARB FZD9 SERPIND1 ERCC6 TLR6 IL11 NEFL CHAT BTRC BMP2 KRT8 PNMT PIK3R1 BLK SUFU ADAM17 TBXA2R HMGCL ITGA7 PTPN1 SOX9 SRSF6 NR1H4 CXADR INSR CBX5 POU1F1 TAP2 KRT14 GRB2 RAN CDH1 INHA ABCC8 SOCS1 TBXAS1 ARF1 M6PR FCN2 MBP MYOCD EEF1A2 TNC MAPK3 AGA LILRB3 UGCG TXNRD2 RUNX1 SDHC MMUT FKRP CRIPTO3 SPON1 ITPKC TRPC3 GFAP TBX18 EPCAM NEBL BAX ALMS1 REG1A GATA1 IFNB1 CYP11A1 EDNRB CCR3 MMP20 KRT18 TLR8 TP53BP1 TXK XPA FCAR RB1 C2 GHR NFATC4 SUMO4 MAX TRDN TF ENTPD1 OVOL2 NR5A1 MRPS6 ADORA2A NEK9 CHD4 A4GALT AMH CYP17A1 TNFAIP3 HAMP PIGF TLR1 PARVA NR0B1 WDTC1 GSTT1 RCE1 PIGT TNFSF13B DKK1 AQP4 NRXN1 S100A8 CHEK2 ITGA4 NPC1 RASA1 ATN1 GRK3 CCL17 ROS1 PSRC1 GTF2IRD2 SRI HNF4A TBX1 IL4I1 MAPK1 C1R CRYAA NAA10 WDR12 IDH1 KCND2 SERPINA7 CYSLTR1 FIP1L1 GARS1 TPMT IL12RB2 KDM6A SYNE3 IRF8 VAMP8 ANK2 SMARCA1 NFKB1 PROZ FUCA1 PTGER3 YWHAZ RNASEH2A LEF1 ALDH1L1 S100A9 PSEN2 NOP2 PLP1 CYP2B6 CDH2 FBL KCNE3 SOX18 BTK FCN3 ANGPT2 SLC18A1 CYP2J2 RAMP3 SMO CYP2E1 POLG GSTM1 NLRP1 TGM1 PKD1 PAH MUC5AC MAP2K7 AKR1B1 AKR1A1 YY1 GABRA1 KIR2DL1 RICTOR TLR10 MAP4K5 DEFA1 TAT SELENBP1 SOX2 PTCH1 TNFSF11 PYCARD GSN BPGM CYP26B1 USP9X PLEC KRT7 KCNN4 TPK1 BUB1B AOC3 RET FCGR2B ANKRD1 ABCA3 ACAN GNLY BNIP3 CFD SPG7 LRP2 STX1A TAP1 FLNB RAC1 CHRM1 RORC ADCY10 LIG3 CXCL10 CYP7B1 ASXL1 OPRK1 HPD LAMA2 PNMA2 RAP1A TG NEXN SCN4A SOS2 LMNB1 GNRH1 RNASEH2B CAV3 IL33R PLOD2 MCM6 CUL2 SOX6 TARS1 PDK1 SPRED1 SFTPD SLC2A1 TRIM74 IRAK1 TMEM127 NAT2 SLC5A3 SLC18A2 PDLIM1 EHHADH MT-ND4 RUNX2 ERCC1 KCNK2 GFRA1 EFEMP2 PRPS1 PPIA MTUS2 SUN2
Column: IPHB_A_2001542_SM5219.docx-3-Unnamed_3
Caption: Supplemental Material  Click here for additional data file

Genes (266): AIFM1 POMGNT1 EDC4 TRIM39 POM121C ERAP2 SOX17 NEB ADORA2B CHI3L1 ORAI1 SIRT7 SORD MAP2K3 NRG1 YY1AP1 C1orf141 PRKCE IRF6 RPS8 PIGH CABIN1 CCDC180 RUNX1T1 BHLHE40 GABRA3 TPM2 SMARCA5 SULT4A1 CSF3R MYOG PSORS1C1 HSPA1A TNNI1 FOXO1 KIR3DL1 CD52 MXD1 GTF2IRD2B ICMT NAT10 SPDYE1 SPDYE8 IL27 SPDYE14 TSFM GIMAP2 MTPN HTR1A CDIPT VSIG4 GSTZ1 MLN CIMAP2 UBA7 RCC1L SIK1 C17orf58 NIF3L1 MMP14 SPDYE13 THRA H3-7 GALNTL5 PLCL2 BMP15 RRAS APEX1 ANP32D CHD3 TMPO RPS4X DOT1L RBP3 ARSL SPRY1 ITGAV BST1 DOLK UBAP1 RBBP4 BSND MOV10L1 LEFTY2 MTREX NSUN3 NIT2 EIF4H TNFSF12 METTL27 ZFPM2 NACC2 GIMAP4 EXOSC10 PTGIR SLC6A13 PROP1 TAS2R50 MOCOS PROX1 POMT2 NSUN6 LEMD3 GPS1 LEMD2 AGBL2 CPQ FNDC5 PDGFB CLDN3 MOCS1 UCP2 SHOX2 NFKBIL1 BTN2A1 ADH1A GOSR2 SPDYE10 TMSB15A POMT1 CLDN4 HSD3B7 FKBP1B C10orf71 SF3A2 NSUN5 UMOD ZNF627 BUD23 FTO AGK ERCC8 SHOX AGBL3 PABPC4L SRSF2 NELFCD P2RY1 ACADM ENAM ICAM3 JRKL ZNF572 ABCG4 EFHC2 NUP153 NKTR VPS37D ABHD11 HS3ST4 TENM2 AGBL4 KRT12 ANKRD20A1 DAG1 MPZL1 USE1 MDH2 F13B SYNE4 KLHL38 HIP1 G6PD EPN1 NSUN7 CSH2 NSD1 MVB12A TBATA HOXD13 ATP4A GLP1R P2RX4 BMP10 ABCA12 MRTFB FXN APLP1 SQSTM1 RPS4Y1 PTTG1 IRF4 STAG3 FDX1 TSPY1 TMEM270 RPL4 ITGA1 DHPS GNAQ GSTP1 GATA2 FKBP6 HHIPL1 INO80 CLCN2 TPM3 GMPPB HMCN2 RAPGEF1 SLC2A13 BANF1 SLC6A12 DPYSL5 SLC2A6 DNAJC30 HCN4 PLA2G3 HLF COTL1 SECISBP2 SIRT4 FGFR1 ARL13B AP3D1 MXD4 HSP90AA1 PPARGC1A CHD1L SPDYE9 CEACAM8 PDGFA DYNLT1 APCS ELOC MNT PGGT1B KLK3 SPDYE12 GALNT17 SYNPO SLC2A11 MYOT IL18BP SLC5A4 CTSD PITPNA POMK MRGPRX2 EPHB4 TRIM50 MICB SUV39H1 RBMS2 ACAD9 HYOU1 MNX1 GAP43 DPM3 TNFSF10 CRYGD IGLON5 FKBP10 LAT2 NDUFV2 RASA2 BCL7B KLRK1 ELOB NCAM1 FHL1 GLRX3 CYP46A1 TSSK1B TRIM73 SPDYE15
Column: IPHB_A_2001542_SM5219.docx-3-Unnamed_4
Caption: Supplemental Material  Click here for additional data file

Genes (290): ESR2 KLKB1 RAMP2 SLCO1B1 TRIM63 APOC1 CYP4A11 POU2F3 DGKB PHYH TNFRSF4 ITGA6 CBL KCND3 CPT1A CTNNA1 ATXN2 TYMP FKBP1A MAP3K5 BACE1 ADRA2C ADAMTS2 GCH1 BRCA2 COG7 CLEC4A EPHA3 HSPA12B GAS6 DPT CALM2 ADAMTS1 CACNB2 ITLN1 HSPB1 NSMCE2 LGALS1 ADAM8 CSF1 ANG TRIM72 LYVE1 OXT PDPK1 ILF3 PDGFD CASR BLZF1 VASP TK2 NOX5 NUDT6 ENO3 CDKN1B PRKG1 HAVCR1 PPCS UCN LIMS2 IL10RA ITGA3 SMTN IL38 CYP3A5 WARS1 NEU1 TBC1D7 MYOZ2 KCNMA1 SHH TGM2 ZFHX3 CCN4 IL2RB CKLF DCD ALDH9A1 MYH14 USB1 VDR ATP5F1E PEX6 EGR1 RIPK2 RPS27A RNASEH1 AHCY PNPLA2 BIRC5 NTRK1 TRIP4 PDE3A NSF NFKBIA VMA21 IGFBP4 MYLK2 IGF1R NEIL3 BIN1 NAGLU ISL1 IRF1 KLK1 TNFRSF12A HACD1 POMGNT2 TRIM54 PDX1 CXCL16 POLG2 ERN1 ATG7 FGF9 HNRNPA2B1 RBCK1 OPA1 PTPA TANGO2 NKX2-6 USP8 APLNR HNRNPA1 AKAP10 BPI PYGM PLA2G4A P2RY2 PGM1 WNT1 CXCL1 TFAM B3GALNT2 FOXO3 ABCG2 TUBB1 SETD2 GSK3B FOXC2 CDKN3 NOS1AP MAT2A CYP19A1 NUCB2 TMSB4X INHBA HMOX2 CACNA1B ACTG1 CHRM2 HADH SGCG ALOX15 ATP5F1D FAP CDH23 COL2A1 PARK7 PDP1 CORIN F2RL3 MTHFD1 CDKN1A CHRNA5 NTS TRPM4 TRPV1 PRKCB TREM1 ILK FBXO32 RPS6KB1 GDNF RLN2 INPP5K MAP3K20 DDX39B ADIPOR2 SLC1A2 SELENON NTN1 RRM2B JCAD USP4 JUN KBTBD13 MMP10 HMCN1 CAMK2G C1QBP MGME1 CAP2 ESM1 HPS1 HAND1 CXCR3 DDAH2 AGRN TAF1A PTH CLEC16A CYBB EGFR LARGE1 PIK3CB CREB1 SDC4 ANO5 XK OGA TGFBR3 TAF1 SERPINI1 TNNI3K FLAD1 GYG1 GNE OR13G1 ANXA1 MERTK MT-ND2 APOL1 VPS13A PAFAH1B1 GC VIM ARSB PPIC CMA1 ZC3H12A LRP12 DPM2 GHSR BECN1 CASP7 COL6A3 SLC25A20 TFG CRPPA HTRA2 CYP4F2 SLC2A4 IRS2 MYH10 LAMP3 SIL1 B2M FGF1 LTF LAMA3 MLYCD TWNK CPM FABP1 SLC12A3 AGL AVPR2 CALCRL S100A6 GPX3 IGHMBP2 CASQ1 TRIB1 AMPD1 AKT1S1 TBX3 MPZ EPRS1 SLC16A1 GCG ANPEP SEMA3F CTSB ALOX12 DDAH1 HRG CACNA1D LPXN NUP93 GPX1 ACADL GATAD1 PSMC5 SCG2 KLHL41 TIMP4 PCCA ANGPTL4 LOX
Column: IPHB_A_2001542_SM5219.docx-3-Unnamed_5
Caption: Supplemental Material  Click here for additional data file

Genes (191): OPRM1 GRK5 CCL22 FOXC1 RETSAT CACFD1 GP5 CLOCK SERPINA12 MFGE8 ENHO NOL3 MCM10 EIF4A3 CD69 DDI1 CHRM3 VEGFB OBP2B ATG5 TRPA1 HPSE SAYSD1 TTC29 RBP4 CCNB1 TCF4 TNFRSF25 ADAMTS4 C14orf180 PTGES NPC1L1 TMSB10 PDE4A ACTB STXBP2 CPNE3 IL1R2 HSPB8 RNF13 QKI AAGAB PLK4 SMG6 MOB3A RFXAP LIPA KCNK5 PRKAA1 APOM YTHDF3 GATA6 SERPINF1 CASP2 AS3MT MYOD1 AGGF1 GOT1 DPH1 FES ZNF536 POU5F1 ADRA1A LAIR1 LPAR1 SERPINA5 UCP3 UBE2Z DMRTA1 NOG TOLLIP KALRN PLPP3 PRPF38B SERPINA4 GIP FURIN WBP1L TUBB TENM3 CFL2 SHC1 PIK3C2G MTR CAPG TNXB CLDN5 OVCA2 P2RY11 ATP2A1 ACKR2 IFIT2 IFIT3 ANKRD22 APOC4 ZEB2 DDX31 CPOX FGF21 ATP2B1 SRR XRCC1 HIC1 IFIT1B TBCD BCAS3 GOT2 DCLK2 VCAN RXFP1 RNF207 ACSS1 COL18A1 FADS2 TNFRSF10B TRHDE P2RX6 PHETA1 LIF VAMP5 BDKRB1 SNX18 RAB20 PIM1 ACSS2 PEAR1 GLUD1 CCL7 MTRR CH25H ABCC2 GNAI1 AZIN2 WASHC5 EP300 ATXN7L3B PDZD2 CTSG THAP5 CNR2 SMAD9 TNNI2 ACTN1 SEC24D RAMP1 MORF4L1 ACVR1 NRDC CES1 MLIP ZC3HC1 PAPPA2 NT5C2 JAK1 SH2D6 CNNM2 HERPUD1 PRKCD COL6A1 S100P SREBF1 CLEC3B SURF6 DNMBP FOXL1 SPARC STIM1 RYR3 IFIT5 F2RL1 TBC1D7-LOC100130357 FAM20A ECE1 FHIT STRIP1 CTSS METTL14 ANKUB1 HRC ELMOD3 S1PR2 COL6A2 LTC4S IQCH GJC1 ADRA2A DCBLD1 TSHZ3 SUGCT S100A4 AIP
Column: IPHB_A_2001542_SM5219.docx-3-Unnamed_6
Caption: Supplemental Material  Click here for additional data file

Genes (290): PLA2G5 TRIM32 DRD1 MS4A1 B4GALT1 GYPA ITIH3 ARNT MYB COA7 MYH15 ADAMTS3 VEGFC CXCL13 SERPINB8 RBP1 FNDC3B OGDH PIK3R5 CPT1B CHCHD10 PRDX2 HADHB SLC22A2 GSTCD FAIM2 FCRLB ARVCF RCAN1 MRAS PABPN1 ST6GALNAC1 PIEZO2 KCNA1 PGLYRP2 TRPC4 SERPINA10 ACP5 SLC52A2 KY MTERF1 XYLT2 VMA22 TJP1 OCRL ACADS NSUN2 LMOD2 PLCB4 FAAH HINT1 SLC4A4 MATR3 PZP IL21 PER2 DYSF CTSK ALOX12B XYLT1 FBLN1 HEATR5B COG8 FST SCAP FKBP14 DMXL2 SLC6A18 PLCB3 SLC26A8 DDRGK1 MAP1LC3B MAP3K14 ITGA8 GRM8 WDR36 SNX19 CD151 LGALS14 TGFA HLA-E MEST TUBA4A PCNA ERBB4 TBX2 LGALS3BP ACVR1B ACP3 FETUB HMGA1 ALG14 POGLUT1 ITGAE C7 APOC2 SCN1A MTMR14 IKZF2 NR3C1 MPV17 EDN3 WDR55 TMEM165 TAB1 GFOD1 ADSS1 FOXP2 MAP2K6 ITGB4 SERPINA9 ZACN EIF2AK2 P2RY6 CNBP LMOD3 MSTN FDX2 CYBRD1 FAM111B ALG2 LY6G5B TM6SF2 IFNGR2 AP5Z1 PHKA1 CRIPTO MYOM3 SMAD2 ECM1 MAPKAPK2 DOK7 LRG1 AQP10 PLCB1 SURF1 STRN APELA SLC22A1 ISCU IL36RN MDK RELA SMPX PRRC2A CYP2R1 MICU1 CREB3 DNM2 BIRC2 TRPM7 INTS8 HABP2 ATP5PF ELOVL5 PDK3 PLEKHG5 DGUOK CD44 TRPV2 KRT74 PSMA7 THY1 GFPT1 BAK1 MYBL2 ATXN1 MTNR1A S1PR1 MYMK SLC25A42 LPIN1 FGFR2 PI3 RND3 RECK HAX1 INSIG2 DCC SMAD7 PER3 TIA1 DNAJB6 DIS3L NARS2 NEFH DUX4 VTI1A ATR PRKAR1A ITGB1BP2 C19orf12 C4B_2 TMTC3 TUBA1B TRAPPC11 SENP3 XRCC3 IL32 PTCD2 ICOS TPSAB1 CARD16 SFRP1 ANXA3 HIGD1A CREBBP GAL MYH7B COL12A1 UGT1A1 PAK4 ZNF132 FRG1 COL9A3 AP3B1 QDPR TLN1 PIEZO1 SLC39A7 CACNB1 TPH1 IRX1 DRAM2 ISCA1 FGFBP2 SUCLA2 IL15 SETX HNRNPUL1 SH2B1 CYP24A1 CYSLTR2 PYROXD1 ACKR5 SGIP1 ADAMTS17 FSTL4 MYF5 TRMU STC2 SFRP5 DPAGT1 FAIM CXCL6 HNRNPDL ADAMTS5 IL4R MSTO1 CCR7 CCL18 CASQ2 SMPD2 MAS1 DNMT3A CAPN3 PFDN4 WDR31 DNA2 INTS5 TRAPPC2L SNCA DIO3 MLC1 GRP TOR1AIP1 IGFBP5 POPDC1 TMPRSS11B PXDN CCR4 ADAMTS14 PDE8B TAF3 SYNJ1 B4GAT1 PIGY MYF6 MLF1 THSD1 OR2A25 DUSP2 DLD DMGDH NDUFS4 PRORP PGAM2 LTB TOX SMCHD1
Column: IPHB_A_2001542_SM5219.docx-3-Unnamed_7
Caption: Supplemental Material  Click here for additional data file

Genes (21): GSR EDNRA PARP1 PSEN2 PTPN1 CHRM3 MMP1 CHRM1 HTR2A HSP90AA1 ACHE CNR2 FGF2 MAPKAPK2 VEGFA F2 FGF1 LGALS3 HPSE PPARA PTPRC
Column: IPHB_A_2001542_SM5219.docx-4-Targets
Caption: Supplemental Material  Click here for additional data file

Genes (21): MET KDR ROCK1 SIRT3 TGM2 SRC TYR EPHX1 CCR1 AKR1B1 CA5B SOAT1 HMOX1 GABRA1 CCR5 SIRT2 PIM1 CA3 TLR4 ERN1 NOS2
Column: IPHB_A_2001542_SM5219.docx-4-Unnamed_1
Caption: Supplemental Material  Click here for additional data file

Genes (21): ADH1A TYMP PDPK1 TBXAS1 ESR1 ESR2 CYP19A1 ALOX5 ADH1B TRPA1 XDH CASP2 APP HMGCR NOS1 PGR EGFR RXRA NFE2L2 RXRG NOS3
Column: IPHB_A_2001542_SM5219.docx-4-Unnamed_2
Caption: Supplemental Material  Click here for additional data file

Genes (20): AR BIRC2 HTR3A PLA2G5 PLA2G2A OPRD1 REN ACE ADH1C NR1H2 EGLN3 NR1H3 PPARG OPRK1 ITGA2B CHRM2 LTA4H ATP12A XIAP BDKRB2
Column: IPHB_A_2001542_SM5219.docx-4-Unnamed_3
Caption: Supplemental Material  Click here for additional data file

Genes (20): TTR BACE1 PRKCD ADRA2C SERPINE1 ADORA1 F10 CYP17A1 MMP9 PRKCA VCP MMP12 CYP2C19 PRKCE NR1H4 SLC1A2 SLC6A4 PTGS2 IL2 ADRA2A
Column: IPHB_A_2001542_SM5219.docx-4-Unnamed_4
Caption: Supplemental Material  Click here for additional data file

Genes (20): SCN5A CYP3A4 HRH1 DPP4 ELANE CXCR3 SLC6A2 APLNR PDE4D CACNA1C TRPV1 ADORA3 FABP4 KCNH2 CYP2D6 PRKCH CYP2C9 HTR1A MAP2K1 POLB
Column: IPHB_A_2001542_SM5219.docx-4-Unnamed_5
Caption: Supplemental Material  Click here for additional data file

Paper: PMC8635559
